Gene lists read by software from the paper's tables and supplementary files (Rummagene). Names were converted to human gene symbols, whatever the organism studied; row order is not kept.

Genes (12): TNFRSF14, VSIR, ICOSLG, TNFSF18, PVR, CD70, CD276, CD86, CD80, CD40, PDCD1LG2, CD274
Column: ijms-24-01506.nxml--Pathway
Caption: cell death; avoiding immune destruction and tumors promoting inflammation. Detailed data are presented in **Table 3**  miRNAs involved in the pathogenesis of lung cancerEGFRGrb2SOSRASROS1EML4-ALKPI3KActivating invasion and metastasisInducing angiogenesisMDM2CDK/CyclinE2FhTERTDNMTSmadTGF-βHDGFPTENVEGFLDHAGLUTAktHIF-1FIHPD-1PTENPD-1CKS1BPD-L1CD80CTLA-4BH3

Genes (13): CD86, CD274, TNFSF18, ADORA2A, TNFRSF14, CD70, CD80, CD276, CD40, VSIR, LGALS9, PVR, TNFSF9
Column: ijms-24-01506.nxml--Molecules_Found_on_Cancer_Cells

Genes (9): TIGIT, CD40LG, ICOS, TNFRSF18, BTLA, LAG3, CD27, HAVCR2, CTLA4
Column: ijms-24-01506.nxml--Unnamed_4

Genes (12): CTLA4, CD27, HAVCR2, TNFRSF9, LAG3, TNFRSF18, PDCD1, TNFRSF4, TIGIT, CD40LG, ICOS, BTLA
Column: ijms-24-01506.nxml--Unnamed_5

Genes (10): STK11, FASLG, E2F1, BRAF, RB1, NKX2-1, ERBB2, ALK, BCL2, TERT
Column: ijms-24-01506.nxml--Type

Genes (12): MYC, TERT, ALK, NKX2-1, BRAF, KRAS, E2F1, STK11, PIK3CA, ERBB2, TP53, BCL2
Column: ijms-24-01506.nxml--Gene_and_Location

Genes (16): CASR, EGFR, VEGFA, XYLT2, CD274, MDM2, LDHA, PTEN, CTLA4, ROS1, CKS1B, CD80, DNMT1, HDGF, SETD2, SLC2A1
Column: ijms-24-01506.nxml--Target

Paper: PMC9861992
